Paper: PMC7153860
Gene lists read by software from the paper's tables and supplementary files (Rummagene). Names were converted to human gene symbols, whatever the organism studied; row order is not kept.

Column: pone.0230131.s003.docx-1-Statement
Caption: internal consistency. The details on the analyses performed and their results are reported in **S3 File**  Further adaptation of the BMQ-General for the group of medically-educated people.(DOCX)  Click here for additional data file
Genes (6): BAG6, C6orf47, CLIC1, GPANK1, MSH5, PRB3
